Paper: PMC11368688 (part 1 of 34)
Source: Rummagene, which extracts columns of genes from supplementary tables. Genes are given as human symbols even where the study used another organism, and not in the table's order.

Column: mmc3.xlsx-RO-Unnamed_3
Genes (99): ABHD11 ACSL3 ADD3 AEBP1 AHNAK AK1 AKAP12 AKR1A1 ALDH1A1 ANXA6 AOC2 AP1S2 ARR3 CA2 CADM2 CKB COL14A1 COL1A1 COL6A1 CRIP2 CRMP1 CRYAA CRYAB CRYBB1 CRYBB2 CTSD DCN DCT DES DMBT1 DPP4 DPYSL3 DPYSL4 DPYSL5 DYNC1LI1 FABP1 FLNA FN1 FSTL5 FTH1 GDF11 GFAP GNAT2 GNB3 GUK1 H1-3 H1-5 H4C1 HMGA1 HMGA2 HSP90AA1 HSP90B1 HSPA8 HSPG2 HYOU1 IDE IQGAP1 KIF2A KRT18 LGALS1 MAP2 MAP4 MYH14 MYH9 MYL6 NECAB2 NPC2 NUP210 PARP1 PCBP4 PFKM PGM5 PKM PLEC PMEL PPP1R1B PPT1 PRDX1 PRPH PSAT1 PYGB PYGL RAB18 RAB6B RCVRN SDCBP SERPINB9 SYP TAGLN TAGLN3 TMPO TPP1 TUBA4A TXNDC5 UNC119 VAT1 VAT1L VCL XRCC5

Column: mmc3.xlsx-RO-Unnamed_11
Genes (305): AARS1 ABCB7 ABHD11 ACAD10 ACIN1 ACSL3 ADD1 ADD3 AEBP1 AGA AGFG1 AGRN AHNAK AK1 AK3 AKAP12 AKR1A1 ALDH1A1 ALDOC ALKBH5 ANXA1 ANXA6 AOC2 AP1S2 APLP2 APOE APP AQP1 ARL1 ARL8A ARR3 ASS1 ATP1A1 ATP5F1A ATP5F1B ATP5PB BPNT1 BRSK2 BTBD8 C1QTNF5 CA2 CADM2 CALB1 CAMK2D CAMSAP3 CAPN2 CARHSP1 CAT CBR1 CBX5 CD44 CENPV CKB CLCN3 CLTC CNP CNTFR COG4 COL14A1 COL18A1 COL1A1 COL6A1 COPA COPB2 CORO1C COX4I1 CRABP1 CRIP2 CRMP1 CRYAA CRYAB CRYBB1 CRYBB2 CTNNA1 CTSC CTSD CYCS DCN DCT DES DKC1 DKK3 DMBT1 DPP4 DPYSL3 DPYSL4 DPYSL5 DYNC1LI1 EEA1 EGFLAM EIF2B4 EIPR1 ELAVL1 ELP1 ELP3 ENO1 EXOC4 FABP1 FBL FBLN1 FBN2 FBP1 FLNA FLNB FN1 FNBP1L FSTL5 FTH1 FUBP3 GAP43 GCG GDF11 GFAP GGT7 GNAT2 GNB3 GPM6B GPNMB GSN GSR GSTM3 GSTT1 GUK1 H1-0 H1-10 H1-3 H1-4 H1-5 H4C1 HCCS HCFC1 HDGF HMGA1 HMGA2 HMGB2 HMOX1 HNRNPA3 HNRNPC HNRNPDL HNRNPR HP1BP3 HSD17B2 HSP90AA1 HSP90B1 HSPA8 HSPB1 HSPG2 HTT HYOU1 IDE IGF2BP1 ILF2 IMPDH2 IQGAP1 KCTD12 KIF2A KRT18 L1CAM LAMP2 LARP1 LGALS1 LGI4 LMCD1 LMNA LMNB1 LMNB2 MACROD1 MACROH2A1 MACROH2A2 MAN2B2 MANBA MAOA MAP2 MAP4 MECP2 MGARP MRTO4 MSMO1 MT2A MYEF2 MYH14 MYH9 MYL6 NDUFA13 NECAB2 NHERF1 NPC2 NUP210 OC90 OGDH OXCT1 OXSR1 PACSIN1 PAFAH1B3 PANK4 PARP1 PCBP4 PCIF1 PDHB PDIA5 PFKM PGK1 PGM5 PHB2 PKM PLEC PLIN3 PLOD1 PLS3 PMEL PNN PPP1R1B PPP3CC PPT1 PRDX1 PRPH PRPH2 PRRC2C PRSS35 PSAP PSAT1 PSMC6 PTCD3 PTGDS PUF60 PYGB PYGL QKI RAB18 RAB3C RAB6B RABGEF1 RALY RBP1 RCC1 RCVRN REEP5 RNASET2 ROMO1 RP1 RPL13 RPS23 RRBP1 RTN4 SAFB SAMHD1 SDCBP SEC61A2 SELENBP1 SERPINB9 SERPINH1 SFRP2 SFXN3 SHMT1 SLC17A7 SLC1A2 SLC37A4 SRPRB SRSF9 STAT3 STX6 SUCLG2 SYP TAGLN TAGLN3 TALDO1 TECR TF THOC1 TMEM109 TMEM63B TMOD3 TMPO TOP1 TOP2B TP53BP1 TPP1 TPPP3 TSPAN6 TST TUBA4A TUBB4B TULP1 TXN TXNDC5 TXNL1 TYRP1 UBTF UFD1 UNC119 VAT1 VAT1L VCL VDAC1 VDAC2 VTN WDR7 XRCC5 YAP1 YLPM1 YWHAB YWHAG ZNF326 ZNF385A ZNF512

Column: mmc3.xlsx-RO-Unnamed_17
Genes (364): A2M ABHD11 ACSL3 ACSS1 ACTA1 ACTN1 ACTR1B ADD3 AEBP1 AGL AHNAK AK1 AKAP12 AKR1A1 ALDH18A1 ALDH1A1 ALDH1A3 ALDOB ALG5 ANKMY2 ANP32B ANXA6 AOC2 AOC3 AP1S2 AP2A2 AP3B2 AP3D1 APOA4 ARIH2 ARL6IP5 ARR3 ASL ATG3 ATP2B1 ATP6V1B2 BASP1 BTBD17 BUB3 BZW1 CA2 CA9 CACNA2D1 CADM2 CALD1 CAPNS1 CAPS CAST CAVIN1 CCT7 CDH17 CDKN1B CES1 CHDH CHGA CHST14 CKB CLASP2 CLCA1 CLNS1A CLTB CNTN1 COL12A1 COL14A1 COL1A1 COL3A1 COL6A1 COL6A2 COL6A3 COPS4 COQ9 COX5B CPSF1 CPVL CPXM1 CRELD2 CRIP2 CRMP1 CRYAA CRYAB CRYBA4 CRYBB1 CRYBB2 CRYGS CSDE1 CSTB CTBP2 CTPS2 CTSA CTSD CTSH CXADR DAG1 DBN1 DCN DCT DCX DDC DES DHCR7 DHRS3 DIP2B DLG4 DMBT1 DNM1 DPP4 DPYSL3 DPYSL4 DPYSL5 DSG2 DYNC1LI1 EDIL3 EFEMP1 EFNB1 EGLN1 EIF3M EMILIN1 EML4 ENSA EPCAM ERH ERO1A ETHE1 EWSR1 F11R FABP1 FABP5 FABP7 FAM169A FBLN5 FCGBP FKBP1A FKBP4 FLNA FMOD FN1 FRZB FSTL5 FTH1 FTO FXR2 GBA1 GDAP1 GDF11 GFAP GGH GJA1 GLB1 GLRX5 GMDS GNA13 GNAQ GNAT2 GNB3 GOT1 GPA33 GPM6A GPRIN1 GSK3B GUK1 H1-3 H1-5 H4C1 HINT3 HK1 HMGA1 HMGA2 HMGCS2 HNRNPAB HSP90AA1 HSP90B1 HSPA8 HSPB6 HSPG2 HSPH1 HYOU1 IDE IGF2R IGFBP7 IMPDH1 IMPG1 IQGAP1 ITGA2 KIF2A KRAS KRT18 LACTB2 LAMP1 LGALS1 LGALS3BP LGALS4 LGALSL LMOD1 LPP LZTFL1 MAP1B MAP2 MAP4 MAP6 MAPT MDH1 MEST METRNL MGP MIF MPP2 MRC2 MYH11 MYH14 MYH9 MYL6 MYL9 MYLK MYO1C MYO5A NAPB NCAM1 NCDN NDRG2 NDRG3 NDUFB8 NECAB2 NEGR1 NOG NOVA2 NPC2 NPEPPS NSF NUCB1 NUP210 OGN OLFM4 P4HA2 PALLD PALM PARP1 PCBP4 PCYOX1L PDC PDE5A PDLIM1 PDS5B PFDN2 PFKM PFN2 PGD PGM5 PGRMC1 PHGDH PITHD1 PKLR PKM PLEC PLIN2 PLPP3 PMEL PPA1 PPID PPP1R14B PPP1R1B PPT1 PRDX1 PRELP PRKAR2B PRKDC PRPF31 PRPH PSAT1 PSMD11 PSME1 PTGIS PTMS PYGB PYGL QNG1 RAB13 RAB18 RAB2B RAB39B RAB3B RAB6B RBBP7 RBM12B RCVRN RGN RIC8A RLBP1 ROCK1 RPL29 RPL35 RPLP2 RPRD1A RPS20 RSL1D1 RTN1 RTRAF S100A10 SAG SCRN1 SDCBP SERPINA1 SERPINB1 SERPINB6 SERPINB9 SERPINF1 SERPING1 SF3B2 SLC25A11 SLC25A12 SLC25A24 SLC2A1 SNAP25 SOD3 SORD SQOR SRPX SRR STOM SULT2A1 SYN1 SYNJ1 SYP SYVN1 TAGLN TAGLN3 TCP1 TES TGFBI THBS1 TIMM13 TM9SF3 TMEM126A TMPO TMSB4X TOR1AIP2 TPM3 TPM4 TPP1 TRH TTYH3 TUBA4A TUBB2A TUBB2B TUBB4A TXNDC5 UBE2L3 UBLCP1 UBQLN4 UCHL1 UGT2A3 UNC119 VAT1 VAT1L VCAN VCL VCP VDAC3 VIM WDR77 WIF1 XPOT XRCC5 XRN2 YBX1

Column: mmc3.xlsx-RO_commonly_changed_protein-Unnamed_2
Genes (19): AEBP1 CRIP2 CRYAB CTSD DCT DMBT1 DPP4 H4C1 HMGA1 HSPG2 NPC2 NUP210 PMEL PPP1R1B PPT1 PRPH SDCBP TPP1 VAT1L

Column: mmc3.xlsx-RPE-Unnamed_3
Genes (1707): AAMDC AARS1 AARS2 AASDHPPT AASS ABCA2 ABCA7 ABCB6 ABCB7 ABCB8 ABCC1 ABCD1 ABCD3 ABCE1 ABHD14B ABHD16A ABI2 ABR ACAD8 ACAD9 ACADM ACADS ACAT2 ACBD5 ACO1 ACOT7 ACOT9 ACP1 ACSF2 ACSL4 ACSS1 ACTA2 ACTL6A ACTN1 ACTN4 ACTR1A ACYP1 ACYP2 ADAM10 ADAR ADD1 ADD3 ADH5 ADK ADNP ADO ADPRS ADSS1 ADSS2 AEBP1 AFDN AGA AGAP3 AGK AGL AGPAT2 AGPAT4 AGRN AHCY AHCYL2 AHNAK AHNAK2 AHSA1 AIFM2 AK1 AK5 AKAP12 AKAP8L AKR1B1 AKR7A2 ALCAM ALDH16A1 ALDH1A1 ALDH1A3 ALDH1L1 ALDH1L2 ALDH3A2 ALDH5A1 ALDH6A1 ALDOA ALDOC ALG12 ALKBH5 ALYREF AMFR ANGPTL4 ANK2 ANK3 ANKFY1 ANP32A ANP32E ANXA1 ANXA11 ANXA2 ANXA3 ANXA6 ANXA7 AP1B1 AP1G1 AP1M1 AP1S2 AP2A1 AP2A2 AP2B1 AP2M1 APEH APEX1 API5 APMAP APP APPL1 APRT ARF5 ARFGAP1 ARFGEF2 ARGLU1 ARHGDIA ARID1A ARID1B ARL2 ARL3 ARMCX1 ARPIN-AP3S2 ARPP19 ASH2L ASPH ASPSCR1 ASRGL1 ASS1 ATAD1 ATAD3A ATIC ATOX1 ATP13A1 ATP1A3 ATP1B1 ATP1B2 ATP2B1 ATP2B2 ATP2B3 ATP5MJ ATP5MK ATP5PB ATP6AP1 ATP6AP2 ATP6V0A1 ATP6V1A ATP6V1B2 ATP6V1C2 ATP6V1D ATP6V1G1 ATP6V1H ATP8A1 ATXN10 AZGP1 B4GALT7 B4GAT1 BAG2 BAIAP2 BANF1 BASP1 BAX BCAM BCAS2 BCAT1 BCKDK BDH1 BDH2 BEST1 BGN BIN1 BLVRA BNC2 BRD3 BRD4 BSCL2 BSG BST2 BUB3 C1QTNF5 C1orf35 C2CD5 C3 C4A CAB39 CACNA2D1 CACYBP CAD CALD1 CALML4 CAMK2A CAMK2B CAMK2D CAMSAP3 CAND1 CAP2 CAPG CAPN1 CAPN2 CAPZA1 CARS1 CASP14 CAST CAV1 CAVIN1 CBX3 CBX8 CCAR1 CCAR2 CCDC47 CCN1 CCN2 CCT2 CCT3 CCT5 CCT6A CCT8 CD151 CD46 CD47 CD82 CD9 CDC37 CDC42EP4 CDC50A CDC5L CDC73 CDH3 CDIPT CDK11B CDK5RAP3 CDKN2AIP CEBPB CELF1 CELF2 CELSR2 CEND1 CERS1 CFL1 CFL2 CGNL1 CHADL CHCHD2 CHD4 CHERP CISD1 CISD2 CKAP4 CKAP5 CKB CLCN2 CLIC1 CLIC4 CLPTM1 CLTA CLTB CLTC CLU CLYBL CMAS CMBL CMPK1 CMTM4 CNDP2 CNN1 CNN2 CNN3 CNP CNPY3 CNTN1 CNTNAP1 COA7 COG6 COL11A1 COL12A1 COL14A1 COL18A1 COL1A2 COL4A1 COL4A2 COL5A1 COLEC12 COLGALT1 CORO2A COTL1 COX4I1 COX5B COX7A2 COXFA4L2 CPD CPM CPNE1 CPPED1 CPSF1 CPSF2 CPSF6 CPSF7 CPT1A CPZ CRAT CRB2 CREB1 CRELD1 CRIP2 CRISPLD1 CRK CRKL CRMP1 CROCC CRYAB CRYBG1 CSE1L CSNK1G2 CSPG4 CSRP1 CSRP2 CST3 CSTA CSTB CSTF1 CSTF2 CSTF3 CTBP1 CTBP2 CTBS CTNNAL1 CTNNB1 CTNNBL1 CTNND2 CTR9 CTSC CTSH CTSV CTSZ CUL1 CUL3 CUX1 CXADR CYB5R1 CYB5R2 CYBRD1 CYC1 CYP1B1 CYP27A1 CYP2U1 CYRIB DAAM1 DAAM2 DAB2IP DAD1 DAG1 DAGLB DBN1 DBNL DCAF1 DCD DCLK1 DCLK2 DCN DCPS DCTD DCTN1 DCTN2 DDAH1 DDAH2 DDB1 DDR2 DDT DDX17 DDX18 DDX23 DDX39B DDX3X DDX41 DDX42 DDX46 DDX5 DEK DES DGLUCY DHCR24 DHCR7 DHRS13 DHRS3 DHX15 DHX16 DHX30 DHX9 DIPK2A DKC1 DLAT DLD DLG3 DNAJC3 DNASE1L1 DNM1L DPM1 DPP3 DPP7 DPYSL2 DPYSL3 DSC1 DSC2 DSG2 DSP DSTN DTNA DUSP3 DUT DVL3 DYNC1LI2 DYNLL1 DYNLRB1 ECHDC1 ECHDC3 ECHS1 ECI1 EDC4 EDIL3 EEF2 EFEMP1 EFEMP2 EFHD2 EFR3A EFR3B EFTUD2 EGFR EHD1 EI24 EIF2B1 EIF3B EIF4A2 EIF4A3 EIF4G2 EIF4H EIF5 ELAVL1 ELMO2 ELN ELOB EMG1 EMILIN1 EML2 EMP3 ENO2 ENTPD8 EPB41 EPB41L1 EPB41L2 EPB41L3 EPHB2 EPHB3 EPN1 EPPK1 EPS15 EPS8L2 ERBIN ERG28 ERGIC1 ERGIC3 ERH ERICH5 ERLIN1 ERLIN2 ERMN ERMP1 ERO1A ETFB EWSR1 EXOSC10 EXOSC2 EXOSC4 EXOSC6 EXOSC8 F11R FABP5 FADS3 FAF2 FAM169A FAM171A2 FAM8A1 FARP1 FARSA FARSB FASN FASTKD4 FASTKD5 FBLN2 FBLN5 FBN1 FBN2 FBP2 FDFT1 FDPS FDXR FECH FERMT2 FHL1 FHL2 FIP1L1 FKBP10 FKBP1A FKBP3 FKBP4 FKBP7 FKBP9 FLG FLNA FLNB FLRT3 FMNL2 FN1 FN3KRP FNBP4 FNDC3A FOLR1 FOXK1 FRZB FSCN1 FTL FUBP1 FUBP3 FUCA2 FUS FXR1 G6PD GALE GALK1 GALM GALNT1 GALNT2 GANAB GAP43 GAPDH GARS1 GATAD2A GATAD2B GBA2 GBE1 GBP1 GCN1 GDA GDI1 GDI2 GDPD5 GFAP GFM1 GFPT1 GFRA2 GFUS GGCT GGCX GHITM GJA1 GLDC GLG1 GLO1 GLOD4 GLRX3 GLS GLUD1 GLUL GLYR1 GMFB GMPPB GMPR2 GNAI1 GNAO1 GNAQ GNAS GNAZ GNB2 GNL1 GNL3 GNPDA2 GOLGA2 GOLGA4 GOT1 GPAA1 GPC1 GPD1L GPD2 GPI GPM6A GPR180 GPRC5B GPS1 GPX1 GPX4 GRPEL1 GRWD1 GSK3A GSPT1 GSS GSTM2 GSTM3 GSTO1 GSTP1 GSTT1 GTF2I GTF3C1 GTF3C2 GTF3C3 GTF3C4 GTF3C5 GUK1 GULP1 GYG1 GYS1 H1-0 H1-10 H1-5 H3-7 H6PD HAAO HACD3 HACL2 HAGH HARS2 HCFC1 HDAC1 HDAC2 HDGF HDHD5 HEBP1 HEPH HHATL HINT1 HIP1 HK1 HLA-A HLA-B HLA-C HMGA1 HMGCL HNRNPA0 HNRNPA1 HNRNPA2B1 HNRNPA3 HNRNPAB HNRNPC HNRNPD HNRNPDL HNRNPF HNRNPH1 HNRNPH3 HNRNPK HNRNPL HNRNPLL HNRNPM HNRNPR HNRNPU HNRNPUL1 HNRNPUL2 HPCAL1 HPRT1 HSD17B12 HSD17B14 HSD17B2 HSD17B4 HSDL1 HSP90AA1 HSP90AB1 HSPA2 HSPA4 HSPB1 HSPB8 HSPG2 HTATSF1 HTRA1 HVCN1 HYDIN HYOU1 IAH1 IARS2 IDH1 IDH3A IDH3B IDH3G IDUA IFI30 IFITM3 IGF1R IGF2BP2 IGF2BP3 IGF2R IGFBP5 IGFBP7 IGSF8 IK IKBIP IL33 ILF2 ILF3 ILK IMPA1 IMPDH2 INPP5A INPP5K INSR IPO5 IPO7 IPO9 IQGAP1 IQGAP2 IQSEC1 IRF2BPL ISCA2 ISOC1 ISYNA1 ITGA3 ITGA6 ITGA7 ITGB4 ITIH5 ITM2C ITPRID2 IWS1 JAM2 JAM3 JUP KDM1A KDM3B KDSR KHDRBS1 KHSRP KIAA1217 KIF21A KIF2A KIRREL1 KPNB1 KPRP KRAS KRR1 KRT1 KRT14 KRT16 KRT17 KRT18 KRT19 KRT5 KRT6A KRT6B KRT7 KRT77 KRT8 KRT80 KRT9 KTN1 L2HGDH LAMA2 LAMA5 LAMB1 LAMB2 LAMC1 LANCL1 LASP1 LCMT1 LDHB LGALS3 LHPP LIG3 LIMS1 LIN7A LIN7C LIPG LLGL1 LMAN1 LMBRD1 LMNB1 LMNB2 LMOD1 LNPEP LNPK LONP1 LONP2 LOXL1 LPCAT1 LPP LRPAP1 LRPPRC LRRN1 LSAMP LSM14A LSM4 LSS LTA4H LTBP1 LTBP2 LTBP3 LZTFL1 MAB21L1 MACF1 MACROH2A1 MACROH2A2 MAD2L1 MAGI2 MAGT1 MAN2A1 MAN2B1 MAN2B2 MANBA MAOA MAOB MAP1B MAP2K2 MAP2K4 MAP4 MAPK1 MAPK3 MAPRE3 MARCKS MARK2 MAT2A MAT2B MATN2 MATR3 MAVS MBD3 MBLAC2 MBOAT7 MBP MCCC1 MCCC2 MDH1 MDK ME1 ME3 MFAP2 MFGE8 MFN2 MGLL MGP MIF MIX23 MLYCD MMP14 MOCS1 MOG MOGS MOSPD2 MPP2 MPST MRAS MRPS9 MRTO4 MSI1 MSN MT-ND1 MT-ND4 MTA1 MTA2 MTAP MTDH MTHFD1 MTHFD1L MTOR MTREX MTX3 MVP MYBBP1A MYEF2 MYG1 MYH10 MYH11 MYH14 MYH9 MYL9 MYLK MYO1C MYO1D MYO7A MYOF MYRIP NAE1 NAGK NAMPT NANS NAP1L4 NAPRT NASP NAT10 NAXE NCAM1 NCAM2 NCBP1 NCBP3 NCCRP1 NCEH1 NCLN NCOR2 NCSTN NDRG1 NDUFA10 NDUFA12 NDUFA5 NDUFA6 NDUFA7 NDUFA8 NDUFA9 NDUFAF1 NDUFB1 NDUFB10 NDUFB3 NDUFB4 NDUFB6 NDUFB7 NDUFB8 NDUFB9 NDUFC2 NDUFS1 NDUFS2 NDUFS3 NDUFS4 NDUFS5 NDUFS6 NDUFS7 NDUFV1 NDUFV2 NDUFV3 NEDD8-MDP1 NENF NES NEXN NFIC NFIX NFS1 NHERF2 NIBAN1 NIBAN2 NID1 NID2 NIPBL NIT2 NME1 NME1-NME2 NMNAT1 NOG NOMO1 NONO NOS1AP NPC1 NPEPPS NPM1 NR2C2 NRF1 NRP2 NSDHL NSFL1C NTM NTPCR NUBP1 NUCB1 NUCKS1 NUDC NUDT16L1 NUDT21 NUDT4 NUDT5 NUMB NUP107 NUP133 NUP153 NUP155 NUP160 NUP205 NUP210 NUP214 NUP35 NUP37 NUP43 NUP54 NUP58 NUP62 NUP88 NUP93 NUP98 NUTF2 NXF1 NXN OGDHL OLA1 OPCML OPLAH OSTF1 OTUB1 OXCT1 P2RX4 P3H3 P4HA2 PABPN1 PADI2 PAF1 PAFAH1B1 PAFAH1B2 PAFAH1B3 PAICS PAK1IP1 PAK2 PALLD PALM PALS1 PALS2 PARK7 PARP1 PARP4 PARVA PAWR PBXIP1 PC PCBP1 PCDH7 PCMT1 PCNA PCSK6 PCYOX1 PCYOX1L PDCD4 PDCD6IP PDGFRB PDHA1 PDHB PDHX PDIA5 PDK1 PDK2 PDLIM3 PDLIM4 PDLIM5 PDLIM7 PDPR PDS5A PDS5B PDXK PDXP PEBP1 PEF1 PEPD PEX11B PFAS PFDN1 PFDN2 PFKL PFKM PFKP PFN1 PFN2 PGAM1 PGAM5 PGK1 PGM1 PGM2 PGM5 PGRMC1 PHC2 PHF5A PHGDH PHYHIPL PI4KA PICALM PIK3C2A PIN1 PIP PIP4K2C PITPNB PKM PKP2 PKP4 PLA2G15 PLAA PLBD1 PLCD1 PLD1 PLD5 PLEC PLEKHA6 PLEKHA7 PLGRKT PLIN2 PLIN3 PLOD1 PLOD2 PLOD3 PLP1 PLPBP PLPP3 PLPP6 PLRG1 PLS3 PLXNA1 PLXNB2 PLXNB3 PLXND1 PMPCA PMPCB PMVK PNPLA6 PNPO PODN POGLUT1 POGLUT2 POGLUT3 POLDIP3 POLR1C POLR2A POLR2E POLR2G POR PPA1 PPA2 PPCS PPIB PPIG PPIH PPL PPM1A PPM1B PPM1G PPME1 PPP1CA PPP1R10 PPP1R12C PPP1R7 PPP1R9A PPP1R9B PPP2CB PPP2R1A PPP2R5D PPP3CB PPP4R3A PPP5C PPT1 PRDM16 PRDX2 PRDX6 PREB PRELP PREP PRG4 PRKAR2A PRKCB PRKCD PRKCSH PRKDC PRMT5 PRNP PRODH PRPF19 PRPF3 PRPF31 PRPF4 PRPF40A PRPF6 PRPF8 PRPH PRPS1 PRPS2 PSAT1 PSIP1 PSMA6 PSMA7 PSMB6 PSMC5 PSMD3 PSMD5 PSME1 PSME2 PSMF1 PSPC1 PTBP1 PTDSS1 PTGES3 PTGFRN PTGIS PTGR1 PTGR2 PTK2B PTK7 PTMA PTN PTP4A3 PTPA PTPMT1 PTPN11 PTPRD PTPRF PTPRK PTPRM PUF60 PXMP2 PYCR2 PYGB PYGL PYGM QDPR QKI QPCTL QPRT RAB10 RAB11FIP1 RAB14 RAB18 RAB2A RAB33A RAB33B RAB35 RAB38 RAB5A RAB5B RAB6B RABGGTA RABL3 RAC3 RAD21 RAD23B RAI14 RALA RALB RALY RAMAC RANBP1 RANBP2 RAP1GDS1 RAP2A RAP2B RAVER1 RBBP5 RBBP9 RBM10 RBM12B RBM14 RBM15 RBM15B RBM17 RBM25 RBM26 RBM39 RBM4 RBM42 RBM47 RBP1 RCC1 RCC1L RCN1 RCN2 RCOR3 RDH10 RDH5 REEP3 REEP6 RER1 RFC1 RFC2 RFC4 RFC5 RFLNB RHBDD1 RHOB RHOBTB3 RHOF RIDA RING1 RLBP1 RNASE1 RNASEK RNF170 RNH1 RNMT RNPEP ROMO1 RPA1 RPL13 RPL18 RPL21 RPL26 RPL27 RPL30 RPL31 RPL37A RPL4 RPL6 RPL7 RPLP2 RPRD2 RPS16 RPS8 RPTOR RRAS RRBP1 RRP12 RSU1 RTCA RTCB RTN4 RTN4IP1 S100A10 S100A11 S100A13 S100A6 S100A7 S100A9 SAE1 SAR1B SARDH SARNP SARS1 SARS2 SART1 SART3 SBDS SBF1 SBSPON SCAF4 SCAI SCARB2 SCD5 SCPEP1 SCRIB SCRN1 SCRN2 SDCBP SDHA SDHB SEC22B SEC61A1 SEC61A2 SEC62 SEC63 SEH1L SELENOW SEMA3B SEMA4B SEPTIN11 SEPTIN2 SEPTIN5 SEPTIN7 SEPTIN8 SEPTIN9 SERINC1 SERPINA1 SERPINA3 SERPINB4 SERPINB6 SERPINB9 SERPINF1 SERPINH1 SET SETD3 SF1 SF3A1 SF3A2 SF3A3 SF3B1 SF3B2 SF3B3 SF3B4 SF3B6 SFPQ SFRP5 SGCD SGCE SGTA SH3BGRL3 SH3GLB1 SH3GLB2 SHANK2 SHISA4 SHMT1 SHMT2 SIAE SIN3A SIRPA SLC12A2 SLC12A7 SLC16A3 SLC16A8 SLC17A5 SLC23A2 SLC25A1 SLC25A10 SLC25A12 SLC25A22 SLC25A23 SLC25A4 SLC26A11 SLC27A2 SLC27A6 SLC2A1 SLC2A13 SLC2A3 SLC30A1 SLC30A7 SLC35B2 SLC35E1 SLC35F6 SLC37A4 SLC3A2 SLC4A2 SLC4A4 SLC7A5 SLK SLMAP SMARCA1 SMARCA4 SMARCC2 SMARCE1 SMC1A SMC3 SMCHD1 SMPD4 SMPDL3B SMU1 SNAP23 SNAP29 SNRNP200 SNRNP40 SNRNP70 SNRPA SNRPA1 SNRPB2 SNRPC SNRPD2 SNRPD3 SNTB2 SNU13 SNX12 SNX25 SNX27 SNX30 SNX4 SOD3 SORBS2 SORBS3 SORCS2 SOSTDC1 SPATA20 SPCS2 SPCS3 SPINT1 SPON2 SPR SPTAN1 SPTBN2 SQOR SRC SRCIN1 SRI SRM SRP14 SRP19 SRP54 SRP9 SRPRA SRPRB SRR SRRM1 SRRM2 SRRT SRSF1 SRSF10 SRSF3 SRSF4 SRSF5 SRSF7 SRSF9 SSB SSPN SSR1 SSR4 SSRP1 ST13 STAG2 STBD1 STIM1 STIP1 STMN1 STRA6 STRAP STS STT3A STT3B STX8 STXBP1 STXBP2 SUCLG2 SUDS3 SUGP2 SUGT1 SULF1 SULT1A1 SUMF2 SUN1 SUPT16H SUPT4H1 SUPT5H SUPT6H SURF4 SV2A SYMPK SYNE2 SYNGR1 SYNGR3 SYNPO SYP SYPL1 SYT17 TACC1 TAGLN TAGLN2 TAGLN3 TALDO1 TAP1 TAP2 TAPT1 TARDBP TARS1 TARS2 TAX1BP3 TBCA TBCB TBCD TBL1XR1 TBL2 TCEAL3 TCERG1 TCIRG1 TCOF1 TCP1 TECR TES TFAM TFIP11 TFPI2 TFRC TGFB1I1 TGFB2 THBS1 THOC1 THOC2 THOP1 THRAP3 THY1 TIAL1 TIMM44 TIMP3 TIPRL TJP1 TKT TLCD3A TLN1 TM9SF2 TM9SF3 TM9SF4 TMCC2 TMED1 TMED10 TMED2 TMED4 TMED5 TMED7 TMED9 TMEM106B TMEM109 TMEM123 TMEM160 TMEM175 TMEM214 TMEM245 TMEM254 TMEM268 TMEM38A TMEM43 TMEM65 TMOD1 TMPO TMX1 TNFRSF14 TOLLIP TOP1 TOP2B TOR1AIP1 TP53BP1 TP53I3 TPD52L1 TPD52L2 TPM1 TPM2 TPM4 TPR TPRN TRA2A TRA2B TRAM1 TRAPPC1 TRAPPC8 TRIM28 TRIOBP TSC22D4 TSFM TSN TSPAN14 TSPAN3 TSPAN6 TSPAN8 TTC7A TTC7B TTR TUBA1A TUBA4A TUBB TUBB4A TUBB4B TUBB6 TWF1 TWF2 TXNL1 TXNL4A TYR U2AF2 U2SURP UAP1L1 UBA1 UBA2 UBAC2 UBE2K UBE2L3 UBE2M UBE2N UBE2V2 UBE2Z UBR5 UBXN4 UBXN6 UCHL1 UFC1 UFL1 UGDH UGGT1 UGP2 UNC13D UQCRB UQCRC1 UQCRC2 UQCRFS1 UQCRQ UROD USO1 USP14 USP39 USP5 USP9X UTRN VAC14 VAMP3 VAPB VASP VAT1L VBP1 VCL VDAC1 VEZF1 VMA12 VPS13C VPS26B VPS4A VTA1 WARS1 WASHC4 WASL WBP11 WDR1 WDR24 WDR26 WDR33 WDR5 WDR77 WFS1 WNT2B WTAP XPO7 XRCC5 XRCC6 XRN2 YARS1 YBX3 YIF1B YKT6 YWHAB YWHAE YWHAG YWHAH YWHAQ YWHAZ ZC3H11A ZC3H14 ZC3HC1 ZCCHC3 ZCCHC8 ZDHHC5 ZFPL1 ZFR ZFYVE16 ZMYM2 ZMYND8 ZNF185 ZNF207 ZYX
